Paper: PMC3652320
Gene lists read by software from the paper's tables and supplementary files (Rummagene). Names were converted to human gene symbols, whatever the organism studied; row order is not kept.

Column: v1.xml-Table_1-Altered_gene
Genes (11): PPP2R1A, ATRX, ARID1A, DNMT3A, ALK, PBRM1, DAXX, FOXL2, IDH2, NOTCH1, IDH1
